Source: Rummagene, which extracts columns of genes from supplementary tables. Genes are given as human symbols even where the study used another organism, and not in the table's order.

Genes (14): FGF8, FOXP4, WNT3A, DMBX1, EFNA5, GBX2, EN2, PA2G4, OTX2, WNT3, EN1, WNT1, IL17RD, SDC4
Column: media-1.pdf-11-Unnamed_0

Genes (23): FGF8, SALL1, EFNA5, DMBX1, IL17RD, NEUROD1, OTX2, ZIC1, ISM1, TIMM8B, PAX2, EN2, BRD2, LMX1B, WNT3A, CNPY1, WNT1, OTX1, FOXP4, ZIC3, POU5F1, SDC4, HES5
Column: media-1.pdf-12-Unnamed_0

Genes (41): NANOS1, HUNK, CAMK2N1, ARHGEF1, HMX2, PIK3R3, MAFB, IRX2, ATP1B1, GRM5, IRX4, OLFM3, CBLN2, LMX1B, CALM2, FOXP4, NTNG1, PITX2, EGR2, FOXD3, LMO3, PKIB, GBX2, BDNF, CALB2, HPCAL4, NRGN, EYA1, KCTD12, NRN1, FNDC4, DDIT3, NR2F1, IRX1, MYCN, FSTL5, DRGX, ADCYAP1, ACLY, CBLN1, ESRRB
Column: media-1.pdf-13-Human_homologs

Genes (15): QDPR, RORA, TFAP2B, R3HDM1, PPP1R1C, TLX3, TLX2, SLC17A6, SOX4, TFAP2A, VAV3, SHOX2, RPRM, RARA, PTGER4
Column: media-1.pdf-14-POU4F1

Genes (41): EN2, ISM1, WNT3A, IL17RD, POU5F1, OTX1, WNT1, FOXP4, GRHL2, WNT3, OTX2, PAX5, TIMM8B, HES7, PAX2, PTF1A, ATOH1, WNT10B, BRD2, GBX2, PA2G4, LMX1B, CDC42SE1, EN1, CXCL14, FGF8, EFNA5, TKT, FLRT3, CHCHD10, ATP5F1E, PRDX2, HES5, CNPY1, ETV4, SDC4, PAX8, FOXL2, GBX1, CLDN4, CALM1
Column: media-1.pdf-15-Human_Homologs

Genes (14): EPDR1, ZIC3, DMBX1, SLC17A7, CBLN3, GAD1, ZIC2, SALL1, PVALB, ZIC1, GAD2, SPRY4, ETV5, CA8
Column: media-1.pdf-16-NEUROD1

Paper: PMC10871209
